Paper: PMC10981899
Gene lists read by software from the paper's tables and supplementary files (Rummagene). Names were converted to human gene symbols, whatever the organism studied; row order is not kept.

Column: ijgm-17-1193.nxml-Table_1-Gene_Symbol
Genes (5): CTSL, LAPTM4B, MYO10, NCF2, PDLIM2
